Paper: PMC10000383
Gene lists read by software from the paper's tables and supplementary files (Rummagene). Names were converted to human gene symbols, whatever the organism studied; row order is not kept.

Column: cancers-15-01578.nxml--CCA_Subtype
Caption: substantial variations in their molecular profiling and genetic aberrations according to their anatomic locations (**Table 1**)  The frequency of genetic alterations according to the anatomic location of CCAARID1ABAP1BRAF V600EBRCA1BRCA2CDH1CDKN2A/BERBB2/HER2FGFR2 fusionIDH1/2KRASMSI-H/dMMRPI3KSMAD4TP53
Genes (8): ARID1A, BAP1, BRCA1, BRCA2, CDH1, KRAS, SMAD4, TP53
